Paper: PMC4516353
Gene lists read by software from the paper's tables and supplementary files (Rummagene). Names were converted to human gene symbols, whatever the organism studied; row order is not kept.

Column: pone.0133841.s003.xls-proteinGroups-Gene_names
Caption: total of 149 proteins from which 49 proteins had H/L ratio higher than 1.5 (**S1 Table**)  List of the proteins identified by SILAC analysis.(XLS)  Click here for additional data file
Genes (132): ACTBL2 ATP5F1A BUD23 C1QBP CAPRIN1 CCT4 CEP55 CRBN DAZAP1 DDB1 DDX17 DDX5 DHRS2 DNAJA1 ELOB ELOC EWSR1 FUS G3BP1 GAPDH GRN HNRNPA0 HNRNPA2B1 HNRNPA3 HNRNPAB HNRNPD HNRNPDL HNRNPF HNRNPH1 HNRNPH2 HNRNPH3 HNRNPK HNRNPM HNRNPU HNRNPUL1 HSPA5 HSPA8 HSPA9 HSPB1 MVP NONO NPM1 NTMT1 NUCLEOLIN PABPC1 PCNA PHGDH RACK1 RPL10A RPL11 RPL12 RPL13 RPL13A RPL14 RPL15 RPL17 RPL18 RPL19 RPL21 RPL23 RPL23A RPL24 RPL27 RPL27A RPL28 RPL29 RPL3 RPL30 RPL31 RPL32 RPL34 RPL35 RPL35A RPL37A RPL38 RPL4 RPL5 RPL6 RPL7 RPL7A RPL8 RPL9 RPLP1 RPLP2 RPS11 RPS12 RPS13 RPS14 RPS15 RPS15A RPS16 RPS18 RPS19 RPS2 RPS20 RPS21 RPS23 RPS24 RPS25 RPS28 RPS3 RPS3A RPS5 RPS6 RPS7 RPS8 RPS9 RPSA SERBP1 SNRNP70 SNRPA SNRPD3 SRP14 STAU1 SYNCRIP TAF15 TFG TIA1 TIAL1 TLK1 TRIM21 TRMT112 TUBA1A TUBA1C TUBB TUBB3 TUBB4B TUBB6 YBX1 YBX3 YTHDF1 YTHDF3
